Paper: PMC6460570
Gene lists read by software from the paper's tables and supplementary files (Rummagene). Names were converted to human gene symbols, whatever the organism studied; row order is not kept.

Column: 41431_2018_300_MOESM4_ESM.xlsx-ADMEcore_VIP_gene_list-Genes
Caption: shown to be important in drug responses, using the core gene list from PharmaADME [1**2**]  Supplementary Table 2
Genes (64): ABCB1, ABCC2, ABCG2, ACE, ADH1A, ADH1B, ADH1C, ADRB1, ADRB2, AHR, ALDH1A1, ALOX5, CFTR, COMT, CYP1A1, CYP1A2, CYP2A6, CYP2B6, CYP2C19, CYP2C8, CYP2C9, CYP2D6, CYP2E1, CYP3A4, CYP3A5, CYP4F2, DPYD, DRD2, EGFR, F5, G6PD, GSTM1, GSTP1, GSTT1, HLA-B, HMGCR, KCNH2, KCNJ11, MTHFR, NAT1, NAT2, NQO1, NR1I2, P2RY1, P2RY12, PTGS2, RYR1, SCN5A, SLC15A2, SLC19A1, SLC22A1, SLC22A2, SLC22A6, SLCO1B1, SLCO1B3, SULT1A1, TPMT, TYMS, UGT1A1, UGT2B15, UGT2B17, UGT2B7, VDR, VKORC1

Column: 41431_2018_300_MOESM4_ESM.xlsx-ADMEcore_VIP_gene_list-Gene_class
Caption: shown to be important in drug responses, using the core gene list from PharmaADME [1**2**]  Supplementary Table 2
Genes (5): ABCB6, AVP, CCL21, PPIG, SLC35A2

Column: 41431_2018_300_MOESM9_ESM.xlsx-all_studied_associations-Gene
Caption: of combining population scale sequencing data with EHR information, we set out to test 33**7**  Supplementary Table 7
Genes (28): ABCB1, ABCG2, ACE, CFTR, COMT, CYP2B6, CYP2C19, CYP2C9, CYP2D6, CYP3A4, CYP3A5, CYP4F2, DPYD, DRD2, EGFR, F5, G6PD, GSTP1, HLA-B, HMGCR, MTHFR, NAT2, NQO1, SLCO1B1, TPMT, UGT1A1, UGT2B15, VKORC1

Column: 41431_2018_300_MOESM9_ESM.xlsx-Unavailable_for_testing-Gene
Caption: of combining population scale sequencing data with EHR information, we set out to test 33**7**  Supplementary Table 7
Genes (29): ABCB1, ABCG2, ACE, ADRB2, CFTR, COMT, CYP2B6, CYP2C19, CYP2C9, CYP2D6, CYP3A4, CYP3A5, CYP4F2, DPYD, DRD2, EGFR, F5, G6PD, GSTP1, HLA-B, HMGCR, MTHFR, NAT2, NQO1, SLCO1B1, TPMT, UGT1A1, UGT2B15, VKORC1

Column: 41431_2018_300_MOESM9_ESM.xlsx-Small_sample_size_N_500-Unnamed_2
Caption: of combining population scale sequencing data with EHR information, we set out to test 33**7**  Supplementary Table 7
Genes (14): ABCB1, ADRB2, CYP2B6, CYP2C19, CYP2C9, CYP2D6, CYP3A5, DRD2, HLA-B, HMGCR, MTHFR, SLCO1B1, TPMT, VKORC1

Column: 41431_2018_300_MOESM9_ESM.xlsx-Insignificant_results-Unnamed_2
Caption: of combining population scale sequencing data with EHR information, we set out to test 33**7**  Supplementary Table 7
Genes (9): ABCB1, ADRB2, CYP2C19, CYP2C9, CYP2D6, CYP4F2, HMGCR, SLCO1B1, VKORC1

Column: 41431_2018_300_MOESM10_ESM.xlsx-SupplementaryTable8-Gene
Caption: Next, we filtered the genome-wide significant loci (Supplementary Table **8**)  Supplementary Table 8
Genes (60): ABCA2, ADARB2, AGPAT3, ASTN2, BAIAP2, BCL6, CAAP1, CCDC91, CELF2, CENPC, COL13A1, COL14A1, CRYBB2, CTDP1, CTNNA3, CYP7B1, DPP10, DPYD, EHD4, EIF2AK3, ELOVL2, ESRRG, ETS1, EYA4, FBXL7, FHOD3, FYB1, GLS2, HMGA2, IRF2, KIFAP3, LAMA1, LARGE1, LCNL1, LDLRAD4, LRP1B, MAD1L1, MAGI2, MTAP, NAV2, NFIB, NLGN1, PAFAH1B1, PLCB1, RAB19, RAD51B, RIT2, RPIA, RUNX3, SCAF4, SCNN1A, SOX13, ST14, STAB2, STON1, TLCD4, TMEFF2, TMEM233, USF2, VWA3B

Column: 41431_2018_300_MOESM6_ESM.xlsx-sheet_1-Gene
Caption: genes and phenotype (active pharmaceutic ingredient) using different sources of background information (Supplementary Table **4**)  Supplementary Table 4
Genes (69): ABCA2, ADARB2, AGPAT3, ASTN2, BAIAP2, BCL6, CAAP1, CARMIL1, CCDC91, CDH13, CELF2, CENPC, CLIP1, COL13A1, COL14A1, CRYBB2, CTDP1, CTNNA3, CYP7B1, DPP10, DPYD, DUSP22, EHD4, EIF2AK3, ELOVL2, EML2, ESRRG, ETS1, EYA4, FBXL7, FHOD3, FYB1, GLS2, IRF2, KIFAP3, LAMA1, LARGE1, LCNL1, LDLRAD4, LRP1B, MAD1L1, MAGI2, MTAP, NAAA, NAV2, NFIB, NLGN1, PAFAH1B1, PLCB1, PTPRD, RAB19, RAD51B, RIT2, RPIA, RUNX3, SCAF4, SCNN1A, SCRN1, SORBS2, SOX13, ST14, STAB2, STON1, TLCD4, TMEFF2, TMEM233, USF2, VPS33A, VWA3B

Column: 41431_2018_300_MOESM6_ESM.xlsx-sheet_2-Gene; 41431_2018_300_MOESM7_ESM.xlsx-Replication_analysis-Unnamed_2
Caption: genes and phenotype (active pharmaceutic ingredient) using different sources of background information (Supplementary Table **4**)  Supplementary Table 4
Genes (5): ABCA2, AGPAT3, CTNNA3, LRP1B, TMEM233

Column: 41431_2018_300_MOESM8_ESM.xlsx-SupplementaryTable6-Gene
Caption: the WGS data of 2240 individuals from the Estonian Biobank, we identified 29.1 × 10**6**  Supplementary Table 6
Genes (28): ABCB1, ABCC2, ABCG2, ADH1C, ADRB1, ARVCF, CFTR, COMT, CYP1A2, CYP2C18, CYP2C19, CYP2D6, CYP4F2, DPYD, DRD2, KCNH2, KDM1B, NAT1, NAT2, NQO1, PHETA2, RYR1, SCN5A, SLC15A2, SLC19A1, SLC22A1, SLC22A6, ZNF646

Column: 41431_2018_300_MOESM8_ESM.xlsx-SupplementaryTable6-Proxy_VIP_gene
Caption: the WGS data of 2240 individuals from the Estonian Biobank, we identified 29.1 × 10**6**  Supplementary Table 6
Genes (5): COMT, CYP2C19, CYP2D6, TPMT, VKORC1
